Gene lists read by software from the paper's tables and supplementary files (Rummagene). Names were converted to human gene symbols, whatever the organism studied; row order is not kept.

Genes (27): DCC LUM PAX6 SHH UNC5A NTN4 CNTN2 NFIB EZR NTN1 LHX1 RELN FGFR2 NTRK1 ALCAM SEMA3C SLITRK2 CHL1 GLI2 GLI3 WNT5A NGFR KIF26B LRRC55 EPHA5 ROBO3 UNC5B
Column: mmc4.xls-GO0048667-Table_S5_Genes_enriched_in_cell_morphogenesis_Related_to_Figure_6C
Caption: lumican (LUM) and fibroblast growth factor receptor 2 (FGFR2) were decreased (Figure 6C and **Table S5**)  Table S5. Genes Enriched in Cell Morphogenesis, Related to Figure 6C

Genes (14): LHX1 UNC5B EPHA5 FGFR2 KIF26B DCC SEMA3C GLI2 LUM GLI3 EZR SHH PAX6 NFIB
Column: mmc4.xls-Sheet1-Unnamed_0
Caption: lumican (LUM) and fibroblast growth factor receptor 2 (FGFR2) were decreased (Figure 6C and **Table S5**)  Table S5. Genes Enriched in Cell Morphogenesis, Related to Figure 6C

Genes (363): ESCO2 CCN2 ESPL1 EMP1 CDH23 ADGRG6 PDLIM5 DCN MTUS2 RRAGD DLK1 SPARCL1 SLC15A2 LMO2 TRH GPC3 ONECUT2 GLI2 PLK4 COL8A1 NTRK1 HEATR5A HEPH FGD3 HS3ST2 ZFHX4 ELN BRIP1 ARHGAP31 VCAM1 ARAP2 WWTR1 KCNK9 ZNF471 ASPM HPSE2 OTOF CHRNA4 RRM2 CDCA7 ALPL OR8B4 CRISPLD1 ENPP2 LRRC58 ZIC2 KIF14 PODXL TBR1 KIF2C MLC1 MAP3K20 MGST1 LIPG SALL4 H4C8 SLC7A11 TANC1 KIFC1 NXPH2 H3C10 EGLN3 ELOVL2 KIF23 PLEKHH2 COL14A1 GPD2 ASS1 GRIN2A ISLR2 LHX1 UNC5A MAMLD1 PLPP3 NRN1 OSGIN1 FAM111A GTSE1 TFPI GASK1B LAMA3 PLS3 SEMA3D H3C2 ROBO3 HMGA2 CCSER1 ID1 NDC80 COL6A2 H4C2 FAM107A CRABP1 OLFML2A E2F2 COL6A1 PXDC1 FRZB PARD3B PID1 NFIB VXN CENPE OR8B2 LRRC55 CNTN6 KCNN3 COL21A1 KCNA1 COL9A2 CD109 ARMC3 ALCAM H2AC11 TMTC4 H2BC11 PTPRU LITAF CDCA2 GPR176 SLC44A1 CCND2 IGFBPL1 PLCE1 SHH FIBIN KCNG3 FZD5 BLACAT1 H3C4 DCC MTM1 ZNF521 ATAD2 FGFR3 ZIC4 RAP2A ASIC4 ADAMTS5 PRDM12 DNMT3B FCGBP BCAN CPAMD8 GALNT12 PDZRN3 ANKRD33B KIF26B KIF15 H2BC17 DDAH1 ENPEP PTPRH NRK TH DCT KIF18A BRCA2 CXXC5 HEY1 KIF11 CPNE8 MDGA1 ENTREP1 RNF144B ST8SIA5 NUSAP1 H1-2 KLHDC8A ZNF423 LPL SPON1 LAMA4 H2AC12 ZIC1 TTK GREB1 NTN4 GABBR2 TC2N GALNT13 GPC6 MYO15A CHST6 RHOU ZC3HAV1 TMEM132B SMC4 H1-3 SERPINE1 ZNF536 DCDC1 GPR50 ME1 EPHA5 ASCL1 PAG1 PBK TPX2 SLITRK2 PCP4L1 LUM BUB1 DPPA4 TMEM123 OR8D2 PDGFRB KNL1 NTN1 SGO2 GRAMD2B KITLG VGLL3 LHX5 ABCA5 NFIA WNT7B SLAIN1 SORCS2 DIAPH3 ZNF578 SCGB3A2 SERTM1 ONECUT1 SEMA5A RALYL RASGEF1B GMDS EYA4 ZFHX3 ZIC3 AK4 CADPS2 BIRC5 TRABD2B NKAIN1 AGT PMP22 RIMBP2 MPPED1 EEPD1 TTR POU6F2 ATP1A2 FGFR2 DGKG VWA5A OGFRL1 DACT1 PLCXD3 LIMCH1 FAM111B ECT2 ANXA1 NPR3 LIX1 NPTX2 COL1A1 H3C7 CAV1 SLFN12 IFI44L CENPF RELN NR3C2 MYOF TMEM47 PCDHB16 PAX6 LIMA1 GLI3 MLIP MKI67 UNC5B COL1A2 CNTN2 NPNT THSD7A FOXA1 FSTL1 CD36 H3C13 PMEL POLQ RSPO3 LIN28A CDH1 NHLH1 TTC6 COL13A1 CDKN2C PSD2 PLEKHA6 ARHGAP29 NQO1 RNF152 SST FAM135B GAS2L3 RP2 CHL1 TIPE3 JAK3 MYBL2 PRKCA CCN1 KCNC2 NBPF14 LEF1 LMO4 NUF2 H2AC17 PDPN PLXDC2 H3C8 H2AX RPE65 ZIC5 PDGFRA C2orf72 HLA-C CEP55 AKAP7 CKAP2L INPP5D SFRP2 PMP2 DLGAP5 F5 LIN28B HCN4 STXBP6 ZNF558 SOX3 SEMA3C PAPPA PRKCB EZR PI15 COL12A1 AFF2 CDK1 TOP2A ZNF667 GDF15 EDNRB MCAM ABCA8 SULF1 SLC4A4 BCAT1 NGFR GFRA2 DNAH7 COL24A1 NACC2 EMID1 MSTN CAV2 CSRP1 EBF3 WNT5A LMO1
Column: mmc2.xlsx-Sheet1-Table_S3_DEX_genes_log2Ratio_1_q-value_FDR_0_05_Related_to_Figure_6A; mmc2.xlsx-Sheet1-Unnamed_1
Caption: trisomic GABAergic interneurons compared with euploid control by using Cufflinks software (Figure 6A and **Table S3**)  Table S3. DEX Genes (|log2ratio| ≥ 1, q value| FDR ≤ 0.05), Related to Figure 6A

Genes (124): NTN1 COL13A1 FZD5 LRRC55 ZNF536 MSTN HEY1 ID1 COL24A1 COL1A1 LHX5 GPC3 ANXA1 DGKG DNMT3B NFIB DCC CHL1 JAK3 TANC1 WNT5A CDH23 PTPRU PID1 FGFR2 CDKN2C GDF15 VCAM1 ZNF521 NPNT ECT2 CD109 CENPF THSD7A SALL4 NTRK1 PODXL NTN4 COL12A1 SEMA3D CAV1 SHH AGT COL8A1 LAMA3 FGFR3 RAP2A LUM FRZB PLK4 SEMA5A FOXA1 POU6F2 ONECUT1 HMGA2 PLS3 ZFHX3 EPHA5 SULF1 PRDM12 SOX3 PDGFRA SEMA3C CDK1 ROBO3 ALPL PDGFRB RELN CAV2 ZNF423 KCNA1 SLC7A11 PMP22 OSGIN1 MGST1 CCN1 TBR1 CCN2 CNTN6 ZIC5 UNC5B GLI2 SLITRK2 PDLIM5 ALCAM WWTR1 UNC5A KITLG KNL1 GRIN2A ZIC1 ESCO2 DCT PAX6 LHX1 ONECUT2 CNTN2 SFRP2 WNT7B GLI3 DPPA4 NGFR DLK1 KIF14 ZIC3 EZR BRCA2 ISLR2 ASPM NHLH1 MDGA1 LEF1 ZIC2 CDH1 TH KIF26B TOP2A MAP3K20 EDNRB LIN28A RPE65 COL6A1 ASCL1 LMO4
Column: mmc5.xlsx-Sheet1-Table_S6_Genes_enriched_in_GO_0030154_Cell_Differentiation_Related_to_Figure_6D
Caption: zinc finger 3 (GLI3) that are involved in basal forebrain development (Figure 6D and **Table S6**)  Table S6. Genes Enriched in GO:0030154 Cell Differentiation, Related to Figure 6D

Paper: PMC5998838
